Source: Rummagene, which extracts columns of genes from supplementary tables. Genes are given as human symbols even where the study used another organism, and not in the table's order.

Genes (20): ETS2, KDM5A, SLC7A5, CCNG2, FGF10, PTPN12, SLC7A8, SATB1, SLC7A7, PLAU, SLC7A1, CDK14, KRAS, FOXN2, EOMES, SLC38A2, SLC7A3, GATA3, CDX2, TEAD4
Column: 40104_2025_1194_MOESM3_ESM.docx-0-Gene_name

Paper: PMC12023682
